Paper: PMC5831854 (part 2 of 2)
Source: Rummagene, which extracts columns of genes from supplementary tables. Genes are given as human symbols even where the study used another organism, and not in the table's order.

Column: 40478_2018_524_MOESM2_ESM.xlsx-total_proteins-Unnamed_1
Caption: in AD with corresponding P values and q values are provided in Additional file **2**  Table S2. Differential expression analysis of protein abundances in AD and control brains. List of all proteins with complete abundance data in AD and control brains is provided with their fold changes, P values, and q values. Differentially expressed proteins with significantly altered protein abundances (> 1.3-fold change; P < 0.05) in AD versus control are indicated in bold and also provided in separate tabs. (XLSX 660 kb)
Genes (1959): A2M, AAK1, AARS1, AASDHPPT, ABAT, ABCE1, ABCF1, ABHD10, ABI1, ABI2, ABLIM1, ABLIM2, ABR, ACAA1, ACAA2, ACACA, ACAD9, ACADM, ACADS, ACADSB, ACADVL, ACAT1, ACAT2, ACLY, ACO1, ACO2, ACOT7, ACOT9, ACOX1, ACP1, ACSL3, ACSL6, ACSS1, ACTB, ACTBL2, ACTN1, ACTN2, ACTN4, ACTR10, ACTR1A, ACTR1B, ACTR2, ACTR3, ACTR3B, ACYP1, ACYP2, ADAM10, ADAM22, ADAM23, ADAP1, ADAR, ADD1, ADD2, ADD3, ADH5, ADPRS, ADSS2, AFDN, AFG3L2, AGAP3, AGFG1, AGK, AGL, AGPAT1, AGRN, AGT, AHCY, AHCYL1, AHCYL2, AHNAK, AHSA1, AIFM1, AIMP1, AK1, AK3, AK4, AK5, AKAP12, AKAP5, AKR1A1, AKR1B1, AKR7A2, ALAD, ALB, ALCAM, ALDH1A1, ALDH1L1, ALDH2, ALDH3A2, ALDH4A1, ALDH5A1, ALDH6A1, ALDH7A1, ALDH9A1, ALDOA, ALDOC, ALYREF, AMER2, AMPD2, AMPH, ANK1, ANK2, ANK3, ANKFY1, ANKMY2, ANKS1B, ANLN, ANXA1, ANXA11, ANXA2, ANXA4, ANXA5, ANXA6, ANXA7, AP1B1, AP1G1, AP1M1, AP1S1, AP2A1, AP2A2, AP2B1, AP2M1, AP2S1, AP3B2, AP3D1, AP3M1, AP3M2, APBB1, APEH, APEX1, APLP1, APMAP, APOA1, APOD, APOE, APOL2, APOO, APOOL, APP, APPL1, APPL2, AQP1, AQP4, ARCN1, ARF3, ARF4, ARF5, ARF6, ARFGAP1, ARFGAP2, ARFGEF2, ARFGEF3, ARFIP2, ARHGAP1, ARHGAP26, ARHGAP35, ARHGDIA, ARHGEF2, ARL15, ARL3, ARL6IP5, ARPC1A, ARPC2, ARPC3, ARPC4, ARPC5L, ARRB1, ASAH1, ASAP1, ASL, ASPH, ASRGL1, ASTN1, ATAD3A, ATG4B, ATG7, ATG9A, ATIC, ATL1, ATL3, ATP1A1, ATP1A2, ATP1A3, ATP1B1, ATP1B2, ATP2A2, ATP2B1, ATP2B2, ATP2B3, ATP2B4, ATP5F1A, ATP5F1B, ATP5F1C, ATP5F1D, ATP5MF, ATP5MG, ATP5PB, ATP5PD, ATP5PF, ATP5PO, ATP6AP1, ATP6V0A1, ATP6V0C, ATP6V0D1, ATP6V1A, ATP6V1B2, ATP6V1C1, ATP6V1D, ATP6V1E1, ATP6V1F, ATP6V1G2, ATP6V1H, ATP8A1, ATP9A, ATPAF1, ATXN10, AUH, AVL9, BAG5, BAG6, BAIAP2, BASP1, BCAM, BCAN, BCAP29, BCAP31, BCAS1, BCKDHA, BCL2L13, BCS1L, BDH1, BIN1, BLMH, BLVRA, BLVRB, BPNT1, BRI3BP, BROX, BRSK1, BRSK2, BSG, BSN, BTBD8, BTF3, BUB3, BZW1, C12orf57, C1QBP, C2CD2, C2CD2L, C2CD5, C3, CA1, CA2, CA4, CAB39, CAB39L, CACNA1A, CACNA2D1, CACYBP, CADM1, CADM2, CADM3, CADM4, CADPS, CALB1, CALB2, CALM1, CALR, CALU, CAMK1, CAMK1D, CAMK2A, CAMK2B, CAMK2D, CAMK2G, CAMK4, CAMKK1, CAMKK2, CAMKV, CAMSAP2, CAMSAP3, CAND1, CANX, CAP1, CAP2, CAPG, CAPN1, CAPN2, CAPN5, CAPNS1, CAPRIN1, CAPZA1, CAPZA2, CAPZB, CARMIL2, CARNS1, CARS1, CASK, CASKIN1, CAST, CAT, CAVIN1, CBR1, CBR3, CBX3, CCAR2, CCDC6, CCDC90B, CCNY, CCT2, CCT3, CCT4, CCT5, CCT6A, CCT7, CCT8, CD44, CD47, CD81, CD82, CD9, CD99L2, CDC37, CDC42, CDC42BPB, CDC42EP1, CDC42EP4, CDC50A, CDH13, CDH2, CDK18, CDK5, CDK5RAP3, CDS2, CDV3, CELF2, CEND1, CEP170, CEP170B, CEP41, CFL1, CFL2, CHCHD3, CHCHD6, CHGA, CHGB, CHL1, CHMP4B, CHMP5, CHMP6, CHORDC1, CIAPIN1, CIRBP, CISD1, CIT, CKAP4, CKAP5, CKB, CKMT1A, CLASP1, CLASP2, CLCC1, CLDN11, CLIC1, CLIC4, CLINT1, CLIP1, CLIP2, CLPTM1, CLSTN1, CLTA, CLTB, CLTC, CLU, CMAS, CMBL, CMPK1, CMTM5, CNDP2, CNKSR2, CNN3, CNP, CNPY2, CNRIP1, CNTFR, CNTN1, CNTN2, CNTNAP1, CNTNAP2, COASY, COL18A1, COL4A1, COL4A2, COL6A1, COL6A2, COL6A3, COMT, COPA, COPB2, COPE, COPG1, COPS2, COPS3, COPS4, COPS5, COPS6, COPS7A, COPS8, CORO1A, CORO1B, CORO1C, CORO2B, COTL1, COX4I1, COX5A, COX5B, COX6B1, COX6C, COX7A2, COX7A2L, CP, CPE, CPLX1, CPLX2, CPNE3, CPNE5, CPNE6, CPPED1, CPT1A, CPT2, CRAT, CRIP2, CRK, CRKL, CRMP1, CRTAC1, CRTC1, CRYAB, CRYL1, CRYM, CRYZ, CS, CSDE1, CSE1L, CSNK2A1, CSNK2B, CSRP1, CST3, CSTB, CTNNA1, CTNNA2, CTNNB1, CTNND1, CTNND2, CTSB, CTSD, CTTN, CUL1, CUL2, CUL3, CUL4B, CUL5, CXADR, CYB5B, CYB5R1, CYB5R2, CYB5R3, CYC1, CYCS, CYFIP1, CYFIP2, CYLD, CYRIA, CYRIB, DAGLA, DARS1, DBI, DBN1, DBNL, DCLK1, DCLK2, DCPH1, DCTN1, DCTN2, DCTN4, DCXR, DDAH1, DDAH2, DDB1, DDHD2, DDRGK1, DDX1, DDX17, DDX3X, DDX5, DDX6, DECR1, DENR, DGKB, DGKE, DGLUCY, DHRS4, DHRS7, DHX9, DIABLO, DIP2B, DIRAS1, DIRAS2, DKK3, DLAT, DLD, DLG1, DLG2, DLG3, DLG4, DLGAP1, DLST, DMD, DMTN, DMXL2, DNAJA1, DNAJA2, DNAJA3, DNAJB1, DNAJB2, DNAJB4, DNAJC11, DNAJC13, DNAJC5, DNAJC6, DNM1, DNM1L, DNM2, DNM3, DNPEP, DOCK4, DPP10, DPP3, DPP6, DPYSL2, DPYSL3, DPYSL4, DPYSL5, DRG2, DST, DSTN, DTD1, DTNA, DUT, DYNC1H1, DYNC1I1, DYNC1I2, DYNC1LI1, DYNC1LI2, DYNLL2, DYNLT1, ECH1, ECHS1, ECI1, EEA1, EEF1A1, EEF1A2, EEF1B2, EEF1D, EEF1G, EEF2, EFHD2, EFTUD2, EGLN1, EHD1, EHD2, EHD3, EIF2AK2, EIF2S1, EIF2S2, EIF3A, EIF3B, EIF3C, EIF3E, EIF3F, EIF3J, EIF3L, EIF4A1, EIF4A2, EIF4A3, EIF4B, EIF4G1, EIF4G2, EIF4H, EIF5, EIF5A, EIF6, ELAVL1, ELOB, ELOC, ENAH, ENDOD1, ENO1, ENO2, ENOPH1, ENPP6, ENSA, EPB41L1, EPB41L2, EPB41L3, EPHA4, EPHX1, EPHX2, EPM2AIP1, EPN1, EPRS1, EPS15L1, ERC2, ERLIN2, ERMN, ERMP1, ERO1A, ERP29, ESD, ESYT1, ESYT2, ETF1, ETFA, ETFB, ETFDH, EXOC1, EXOC2, EXOC3, EXOC4, EXOC6B, EXOC8, EZR, F3, FABP3, FABP5, FABP7, FAF2, FAHD1, FAIM2, FAM120A, FAM162A, FARP1, FARSA, FARSB, FASN, FBXL16, FBXO2, FBXO44, FDPS, FDXR, FECH, FERMT2, FGA, FGB, FGG, FH, FHL1, FIS1, FKBP1A, FKBP2, FKBP3, FKBP4, FKBP8, FLII, FLNA, FLNB, FLOT1, FLOT2, FMN2, FMNL2, FN1, FN3K, FNTA, FSCN1, FSD1, FSD1L, FTH1, FTL, FTO, FUBP1, FUNDC2, FUS, FXYD6, FYN, G3BP2, G6PD, GABARAPL2, GABBR1, GABBR2, GABRA1, GABRB1, GABRB2, GABRG2, GAD1, GAD2, GANAB, GAP43, GAPDH, GAPVD1, GART, GAS7, GATD3, GBE1, GC, GCDH, GCLC, GCN1, GCSH, GDA, GDAP1, GDAP1L1, GDI1, GDI2, GDPD1, GET3, GFAP, GGA3, GGCT, GGT7, GIT1, GJA1, GLIPR2, GLO1, GLOD4, GLRX, GLRX3, GLS, GLTP, GLUD1, GLUL, GM2A, GMFB, GMPPA, GMPS, GNA11, GNA13, GNAI1, GNAI2, GNAI3, GNAO1, GNAQ, GNAS, GNAZ, GNB1, GNB2, GNB4, GNB5, GNG2, GNG3, GNG4, GNG7, GNL1, GNPDA1, GNPDA2, GORASP2, GOT1, GOT2, GPD1L, GPD2, GPHN, GPI, GPM6A, GPM6B, GPRIN1, GPS1, GPX1, GPX4, GRB2, GRHPR, GRIA1, GRIA2, GRIA4, GRIPAP1, GRM3, GRPEL1, GSK3A, GSK3B, GSN, GSR, GSS, GSTK1, GSTM2, GSTM3, GSTO1, GSTP1, GSTZ1, GUCY1A2, GUCY1B1, GUK1, GYG1, H1-2, H2BC12, H4C1, HACD3, HACL2, HADH, HADHA, HADHB, HAGH, HAPLN1, HAPLN2, HARS1, HBA1, HBB, HBD, HCN1, HDGF, HDHD2, HDLBP, HEBP1, HECTD4, HEPACAM, HGS, HIBADH, HIBCH, HINT1, HINT2, HIP1R, HK1, HMGB1, HMOX2, HNRNPA2B1, HNRNPA3, HNRNPAB, HNRNPC, HNRNPD, HNRNPDL, HNRNPH2, HNRNPH3, HNRNPK, HNRNPL, HNRNPM, HNRNPR, HNRNPU, HNRNPUL2, HOMER1, HP, HP1BP3, HPCA, HPCAL1, HPCAL4, HPRT1, HSBP1, HSD17B10, HSD17B12, HSD17B4, HSDL2, HSP90AA1, HSP90AB1, HSP90B1, HSPA12A, HSPA1B, HSPA2, HSPA4, HSPA4L, HSPA5, HSPA8, HSPA9, HSPB1, HSPB6, HSPD1, HSPE1, HSPG2, HSPH1, HTRA1, HTRA2, HTT, HUWE1, HYOU1, IARS1, IARS2, IBA57, ICAM5, IDH1, IDH2, IDH3A, IDH3B, IDH3G, IGSF21, IGSF8, ILF2, ILF3, IMMT, IMPA1, IMPDH2, INA, INF2, INPP1, INPP4A, INPP5A, IPO5, IPO7, IQSEC1, IQSEC2, IRGQ, ISOC1, ISOC2, IST1, ITGAV, ITGB1, ITGB8, ITPKA, ITPR1, ITSN1, IVD, JAM3, KARS1, KBTBD11, KCNA2, KCNAB2, KCNMA1, KCTD12, KCTD16, KGD4, KHDRBS1, KHSRP, KIAA0513, KIAA1217, KIF1A, KIF21A, KIF2A, KIF3A, KIF5B, KIF5C, KIFAP3, KLC1, KLC2, KPNA3, KPNA4, KPNB1, KRAS, KRT1, KRT10, KRT2, KRT9, KTN1, KYAT3, L1CAM, LAMA5, LAMB2, LAMC1, LAMTOR1, LAMTOR2, LANCL1, LANCL2, LAP3, LARP1, LARS1, LASP1, LCMT1, LCP1, LDHA, LDHB, LETM1, LGALS1, LGALS3BP, LGALSL, LGI1, LGI3, LHPP, LIN7A, LIPE, LLGL1, LMNA, LMNB2, LONP1, LRP1, LRPPRC, LRRC47, LRRC57, LRRC59, LRRC8A, LSAMP, LTA4H, LUC7L3, LYPLA2, LZIC, LZTFL1, MACF1, MACROH2A1, MADD, MAG, MAGED2, MAOA, MAOB, MAP1A, MAP1B, MAP1LC3A, MAP1S, MAP2, MAP2K1, MAP2K2, MAP2K4, MAP4, MAP6, MAP7D1, MAPK1, MAPK3, MAPK8IP3, MAPRE1, MAPRE2, MAPRE3, MAPT, MARCKS, MARCKSL1, MARK2, MARK3, MAT2A, MAT2B, MATR3, MBLAC2, MBP, MCAM, MCCC2, MCTS1, MDH1, MDH2, ME1, ME2, ME3, MECP2, MECR, METTL26, MFF, MFN2, MGLL, MGST3, MICOS13, MIF, MLC1, MLEC, MMUT, MOB1B, MOB4, MOG, MOGS, MPC2, MPI, MPP2, MPST, MRPL12, MSN, MT-CO2, MT-ND1, MT-ND3, MT-ND5, MTAP, MTARC2, MTCH1, MTCH2, MTCL3, MTDH, MTFR1L, MTHFD1, MTOR, MTPN, MTSS2, MTX1, MTX2, MTX3, MVB12B, MVP, MYADM, MYH10, MYH11, MYH14, MYH9, MYL12A, MYL6, MYLK, MYO18A, MYO5A, MYO6, NACA, NADK2, NAGK, NAMPT, NANS, NAP1L1, NAP1L4, NAPA, NAPB, NAPG, NARS1, NAXD, NAXE, NBEA, NCALD, NCAM1, NCAM2, NCAN, NCDN, NCEH1, NCKAP1, NCKIPSD, NCOA7, NCS1, NDEL1, NDRG1, NDRG2, NDRG3, NDRG4, NDUFA10, NDUFA12, NDUFA13, NDUFA2, NDUFA3, NDUFA5, NDUFA6, NDUFA7, NDUFA8, NDUFA9, NDUFAB1, NDUFB11, NDUFB4, NDUFB5, NDUFB6, NDUFB7, NDUFB8, NDUFB9, NDUFS1, NDUFS2, NDUFS3, NDUFS4, NDUFS5, NDUFS6, NDUFS7, NDUFS8, NDUFV1, NDUFV2, NEBL, NECAB1, NECAB2, NECAP1, NECTIN1, NEFH, NEFL, NEFM, NEGR1, NF1, NFASC, NFS1, NHERF1, NID2, NIF3L1, NIPSNAP1, NIPSNAP2, NIPSNAP3A, NIT2, NLGN4X, NME1, NME3, NMT1, NNT, NOL3, NONO, NOP56, NOP58, NOVA1, NPC1, NPEPPS, NPLOC4, NPM1, NPTN, NPTX1, NPTXR, NQO2, NRBP1, NRCAM, NRN1, NRXN1, NRXN3, NSF, NSFL1C, NT5C, NT5C2, NT5DC1, NT5E, NTM, NUCKS1, NUCLEOLIN, NUDC, NUDCD2, NUDCD3, NUDT16, NUDT3, NUDT4, NUMA1, NUP62, NUTF2, OAT, OCIAD1, OGDH, OGDHL, OGT, OLA1, OMG, OPA1, OPALIN, OPCML, OPTN, OSBP, OSBPL1A, OSBPL8, OSTF1, OTUB1, OXCT1, OXR1, OXSR1, P4HB, PA2G4, PABPC1, PACS1, PACSIN1, PADI2, PAFAH1B1, PAFAH1B2, PAFAH1B3, PAICS, PAIP1, PAK1, PALM, PALM2AKAP2, PANK4, PARK7, PARP1, PBXIP1, PC, PCBD1, PCBP1, PCBP2, PCCA, PCCB, PCDH1, PCDH9, PCLO, PCMT1, PCSK1N, PCYOX1, PCYT2, PDAP1, PDCD5, PDCD6, PDCD6IP, PDE1A, PDE1B, PDE2A, PDE6D, PDHA1, PDHB, PDHX, PDIA3, PDIA4, PDIA6, PDK2, PDK3, PDP1, PDXK, PDXP, PEA15, PEBP1, PEF1, PEX19, PEX5L, PFAS, PFDN1, PFDN2, PFDN4, PFDN5, PFDN6, PFKFB2, PFKL, PFKM, PFKP, PFN1, PFN2, PGAM1, PGD, PGK1, PGLS, PGM1, PGM2, PGM2L1, PGM3, PGP, PGRMC1, PGRMC2, PHACTR1, PHB1, PHB2, PHF24, PHGDH, PHYHIP, PHYHIPL, PI4KA, PICALM, PIN1, PIP4K2A, PIP4K2B, PIP4K2C, PIP5K1C, PIR, PITHD1, PITPNA, PITPNB, PKM, PKP4, PLAA, PLCB1, PLCD1, PLCD3, PLCG1, PLCL1, PLEC, PLEKHB1, PLIN3, PLLP, PLP1, PLPBP, PLPP3, PLS3, PLXNA1, PLXNA4, PMP2, PMPCB, PMVK, PNP, PNPO, PON2, POR, POTEF, PPA1, PPA2, PPFIA2, PPFIA3, PPFIA4, PPIA, PPIB, PPIF, PPM1A, PPM1F, PPM1H, PPME1, PPP1CB, PPP1R12A, PPP1R14A, PPP1R21, PPP1R7, PPP2R1A, PPP2R5D, PPP2R5E, PPP3CA, PPP3CB, PPP3R1, PPP5C, PRAF2, PRDX1, PRDX2, PRDX3, PRDX5, PRDX6, PREP, PREPL, PRKACA, PRKACB, PRKAR2A, PRKAR2B, PRKCA, PRKCB, PRKCE, PRKCG, PRKCSH, PRKDC, PRKRA, PRMT5, PRNP, PRPF19, PRPSAP1, PRRT2, PRRT3, PRXL2A, PSAP, PSAT1, PSD3, PSIP1, PSMA1, PSMA2, PSMA3, PSMA4, PSMA5, PSMA6, PSMB1, PSMB2, PSMB3, PSMB4, PSMB5, PSMC1, PSMC2, PSMC3, PSMC4, PSMC5, PSMC6, PSMD1, PSMD11, PSMD12, PSMD13, PSMD14, PSMD2, PSMD3, PSMD4, PSMD5, PSMD6, PSME1, PSME2, PSPC1, PTGDS, PTGES2, PTGES3, PTGR1, PTGR2, PTK2, PTK2B, PTPA, PTPN11, PTPN23, PTPRA, PTPRD, PTPRS, PTPRZ1, PTRHD1, PUDP, PURA, PURB, PYGB, PYGM, PYM1, QDPR, RAB10, RAB11B, RAB11FIP5, RAB12, RAB14, RAB18, RAB1A, RAB1B, RAB21, RAB23, RAB27B, RAB2A, RAB35, RAB3A, RAB3C, RAB3GAP1, RAB3GAP2, RAB4A, RAB4B, RAB5A, RAB5B, RAB5C, RAB6B, RAB7A, RAB8B, RABEP1, RABGAP1, RABGGTA, RABL6, RAC1, RACK1, RAD23A, RAD23B, RALA, RALB, RAN, RANBP1, RANBP6, RANGAP1, RAP1B, RAP1GAP, RAP1GAP2, RAP1GDS1, RAP2A, RAP2B, RAPGEF2, RARS1, RASAL2, RASGRF2, RBM39, RBP1, RBSN, RCN1, RCN2, RDH11, RDH13, RDX, RELCH, RETREG2, RGN, RGS6, RGS7, RHOA, RHOB, RHOC, RHOG, RHOT1, RIC8A, RIDA, RIMS1, RLBP1, RMDN3, RNF170, RNH1, RO60, ROCK2, ROGDI, RPH3A, RPL10, RPL10A, RPL12, RPL13, RPL18, RPL22, RPL23, RPL24, RPL27, RPL29, RPL3, RPL4, RPL5, RPL6, RPL7, RPL7A, RPL9, RPLP0, RPLP1, RPLP2, RPN1, RPN2, RPS14, RPS15, RPS16, RPS17, RPS18, RPS19, RPS2, RPS20, RPS24, RPS3, RPS3A, RPS4X, RPS5, RPS6, RPS6KA2, RPS7, RPS8, RPS9, RPSA, RRBP1, RSU1, RTCB, RTN1, RTN3, RTN4, RUFY3, RUVBL1, RUVBL2, RYR2, S100A1, S100A13, S100A9, S100B, SACM1L, SAE1, SAMHD1, SAMM50, SAR1A, SAR1B, SBF1, SCAI, SCAMP1, SCAMP3, SCAMP5, SCARB2, SCCPDH, SCD5, SCFD1, SCG2, SCG3, SCN1A, SCN2A, SCP2, SCRN1, SDCBP, SDHA, SDHB, SDR39U1, SEC14L2, SEC22B, SEC23A, SEC24C, SELENBP1, SEPTIN10, SEPTIN11, SEPTIN3, SEPTIN4, SEPTIN5, SEPTIN6, SEPTIN7, SEPTIN8, SERPINA1, SERPINA3, SERPINB6, SERPINE2, SET, SF3A1, SF3B3, SFPQ, SFXN1, SFXN3, SFXN5, SGIP1, SGTA, SGTB, SH3BGRL, SH3BGRL2, SH3BGRL3, SH3GL1, SH3GL2, SH3GL3, SH3GLB1, SH3GLB2, SH3KBP1, SHANK3, SHTN1, SIRPA, SIRT2, SIRT5, SKIC3, SKIC8, SKP1, SLC12A2, SLC12A5, SLC16A1, SLC17A7, SLC1A2, SLC1A3, SLC1A4, SLC24A2, SLC25A11, SLC25A12, SLC25A13, SLC25A22, SLC25A24, SLC25A25, SLC25A27, SLC25A3, SLC25A4, SLC25A46, SLC25A5, SLC25A6, SLC2A3, SLC32A1, SLC3A2, SLC41A3, SLC44A1, SLC44A2, SLC4A1, SLC4A10, SLC4A4, SLC6A1, SLC6A17, SLC7A14, SLC7A5, SLC8A1, SLC8A2, SLK, SMAP1, SMS, SNAP25, SNAP91, SNCA, SNCB, SNCG, SND1, SNPH, SNRNP200, SNRNP70, SNRPB, SNRPD1, SNRPE, SNTA1, SNX1, SNX2, SNX27, SNX30, SNX4, SNX5, SOD1, SOD2, SORBS1, SORD, SORT1, SPARCL1, SPR, SPTA1, SPTAN1, SPTB, SPTBN1, SPTBN2, SPTBN4, SRC, SRCIN1, SRGAP2, SRGAP3, SRI, SRM, SRP54, SRPK2, SRR, SSB, SSBP1, SSR4, ST13, STAM, STAT3, STIP1, STK39, STMN1, STOM, STOML2, STRAP, STRIP1, STRN, STX12, STX1A, STX1B, STX4, STX6, STX7, STXBP1, STXBP3, STXBP5, STXBP5L, SUCLA2, SUCLG1, SUCLG2, SUGT1, SULT4A1, SV2A, SV2B, SVIP, SVOP, SYN1, SYN2, SYN3, SYNCRIP, SYNE1, SYNGAP1, SYNGR1, SYNGR3, SYNJ1, SYNPO, SYP, SYT1, SYT11, SYT12, SYT7, TACO1, TAGLN, TAGLN2, TAGLN3, TALDO1, TARDBP, TARS1, TBC1D10B, TBC1D17, TBC1D24, TBCA, TBCB, TBCD, TBK1, TCEAL3, TCP1, TCP11L1, TECR, TF, TFAM, TFG, TGM2, THNSL1, THOP1, THTPA, THY1, TIAM2, TIGAR, TIMM13, TIMM44, TIMM50, TIMM9, TIPRL, TJP1, TJP2, TKFC, TKT, TLN1, TLN2, TMED10, TMED2, TMEM126A, TMEM65, TMOD1, TMOD2, TMPO, TMT1A, TMX4, TNC, TNPO3, TNR, TOLLIP, TOM1, TOM1L2, TOMM22, TOMM40, TOMM70, TPD52, TPD52L2, TPI1, TPM1, TPM3, TPM4, TPP1, TPP2, TPPP, TPPP3, TPR, TPT1, TRAP1, TRIM2, TRIM28, TRIO, TSFM, TSLIG3B, TSN, TSPAN7, TST, TTC1, TTR, TTYH1, TUBA1A, TUBA4A, TUBA8, TUBAL3, TUBB, TUBB2A, TUBB2B, TUBB3, TUBB4A, TUBB4B, TUBB8, TUFM, TWF2, TXN, TXNL1, TXNRD1, U2AF2, UBA1, UBA2, UBA3, UBA6, UBAC1, UBC, UBE2D3, UBE2K, UBE2L3, UBE2M, UBE2N, UBE2O, UBE2V1, UBE2V2, UBQLN1, UBR4, UBXN1, UBXN6, UCHL1, UFM1, UGGT1, UGP2, UNC13A, UQCR10, UQCR11, UQCRB, UQCRC1, UQCRC2, UQCRFS1, USO1, USP14, USP5, USP7, USP9X, UTRN, VAMP1, VAMP2, VAPA, VAPB, VARS1, VAT1, VAT1L, VBP1, VCAN, VCL, VCP, VCPIP1, VDAC1, VDAC2, VDAC3, VIM, VPS11, VPS13A, VPS13C, VPS26B, VPS33A, VPS35, VPS50, VPS51, VSNL1, VTA1, WARS1, WASF1, WASF3, WASHC5, WASL, WDR1, WDR37, WDR44, WDR47, WDR48, WDR7, WFS1, WIPI2, WNK1, XPNPEP1, XPO1, XPO7, XPOT, XRCC5, XRCC6, YARS1, YARS2, YBX1, YES1, YKT6, YWHAB, YWHAE, YWHAG, YWHAH, YWHAQ, YWHAZ, ZMPSTE24, ZYX

Column: 40478_2018_524_MOESM2_ESM.xlsx-down-regulated_proteins-Gene_symbol
Genes (225): ABI1, ABLIM2, ACYP1, ADAP1, AHCYL1, AHCYL2, AP1M1, AP2A1, AP2A2, AP2M1, AP3D1, APOD, APOO, APPL1, ARFIP2, ARPC1A, ARPC2, ATP1A1, ATP1A2, ATP1A3, ATP1B1, ATP1B2, ATP5F1D, ATP5PB, ATP5PO, ATP6AP1, ATP6V1G2, BCKDHA, BPNT1, CADM2, CADM3, CADM4, CAP2, CARMIL2, CCDC6, CD81, CDC42, CDK18, CEP41, CHCHD3, CHCHD6, CHL1, CLASP1, CLINT1, CLPTM1, CLTA, CNTFR, COPS6, COX5A, COX6B1, CPLX2, CRAT, CTNND2, CYB5R1, CYC1, CYRIA, CYRIB, DCXR, DMTN, DNAJB2, DNAJC11, DNAJC5, DPP10, EEF2, EIF3J, EIF5, ELOB, EPB41L2, EPB41L3, EPN1, FABP3, FAM120A, FARSB, FSCN1, FYN, G3BP2, GGCT, GIT1, GLIPR2, GLRX3, GLS, GLUL, GNAI1, GNAI2, GNAI3, GNL1, GPM6A, GRIA1, GRIA2, GRPEL1, HAGH, HEBP1, HMGB1, HNRNPAB, HNRNPDL, HPCAL4, HSD17B12, HSPA4L, ICAM5, INA, IVD, LAMB2, LANCL1, LDHA, LSAMP, MAP2K1, MAP7D1, MAPRE3, MARK2, MECR, MGLL, MPC2, MT-ND3, MTCH1, MTCH2, MTX1, MTX2, NCAM1, NDRG1, NDRG2, NDUFA2, NDUFA7, NDUFAB1, NDUFS5, NDUFS8, NECAB1, NECTIN1, NEFH, NIT2, NME1, NPTN, NUDT4, OGT, OMG, OPA1, OPALIN, OTUB1, PAK1, PCBP1, PCSK1N, PFDN2, PHACTR1, PHF24, PIP4K2B, PIP4K2C, PIP5K1C, PLP1, PLXNA1, PLXNA4, PPFIA2, PPME1, PPP1CB, PPP2R5E, PRDX1, PRKACA, PRKACB, PRKCE, PRKCG, PRNP, PRPSAP1, PTPRZ1, PURB, RAB3GAP2, RAC1, RALA, RALB, RAP1GAP, RAP1GDS1, RDH11, RHOA, RHOC, RHOG, RPH3A, RPL13, RPL22, RPL27, RPLP2, RPS20, RPSA, RTN3, RTN4, SCAI, SCCPDH, SDHA, SEPTIN4, SGTA, SHTN1, SIRPA, SIRT5, SLC16A1, SLC25A22, SLC25A3, SLC32A1, SLC6A1, SLK, SNAP25, SNCG, SPARCL1, SPTB, SPTBN2, STK39, STOM, STX1A, SUCLA2, SUCLG1, SVIP, SYNGAP1, SYT12, TARDBP, TBCB, TECR, TF, TFG, THY1, TRIO, TTYH1, TUBAL3, UBE2M, UBQLN1, UCHL1, UQCRC1, VBP1, WARS1, YBX1, YES1

Column: 40478_2018_524_MOESM2_ESM.xlsx-up-regulated_proteins-Gene_symbol
Genes (260): A2M, AASDHPPT, ABAT, ACO1, ACOT9, ACOX1, ACSS1, ADD3, ADH5, AHNAK, AHSA1, AIFM1, AK1, AKR7A2, ALAD, ALCAM, ALDH1L1, ANXA1, ANXA4, ANXA5, APEH, APEX1, APOE, APPL2, ARHGAP26, ARL15, ASAH1, ASPH, ASTN1, ATG7, ATIC, ATP5MG, ATP8A1, ATP9A, BCAM, BLVRA, BTF3, C2CD2, C3, CALU, CAMKV, CAMSAP3, CAPN5, CAPZA1, CAPZA2, CAT, CAVIN1, CDC37, CHGA, CHMP5, CLU, COL18A1, COL6A1, COL6A2, COL6A3, COPB2, CPNE5, CRKL, CRYZ, CTNNA1, CTNNA2, CYB5B, CYB5R3, DBI, DDX3X, DGKE, DIABLO, DNAJA1, DNAJA2, DNAJA3, DNAJC13, DNPEP, DTNA, DYNLT1, EEF1B2, EFTUD2, EIF2AK2, EIF2S2, EIF3B, EIF4A1, EIF4A2, EIF4H, EIF6, ENO1, ENOPH1, ERLIN2, ESD, ESYT1, ESYT2, ETFA, EXOC2, EXOC6B, EZR, FARP1, FASN, FERMT2, FLII, FLNA, FNTA, FTO, FXYD6, GABRA1, GC, GGT7, GLRX, GMFB, GNPDA2, GPX1, GRHPR, GRIPAP1, GSTM3, GSTP1, GSTZ1, HACD3, HACL2, HADH, HADHA, HBB, HDHD2, HECTD4, HNRNPK, HNRNPM, HSBP1, HSPB1, HSPG2, HTRA1, HTRA2, IBA57, ILF2, IMPDH2, ITGAV, ITGB1, ITGB8, KCNAB2, KCTD12, KCTD16, KPNA3, LAMC1, LAMTOR2, LCP1, LTA4H, LZIC, MAOA, MAOB, MAPK1, METTL26, MOGS, MSN, MTAP, MTFR1L, MTHFD1, MTSS2, MVB12B, NAMPT, NAXE, NCAM2, NDUFS4, NID2, NT5C, NT5E, NUP62, OPTN, PAFAH1B3, PARK7, PCBD1, PDE1B, PDIA3, PDIA6, PDK2, PDXK, PEBP1, PFDN6, PFN1, PGLS, PGRMC1, PLCD1, PLCD3, PLPBP, PON2, PRAF2, PRDX6, PSMA2, PSMB3, PSMC3, PSMC6, PSMD1, PSMD14, PSMD5, PTGDS, PTGR1, PTPRA, PYGB, PYGM, RAB27B, RAD23A, RANBP1, RANBP6, RANGAP1, RCN2, RDX, ROGDI, RPL10, RPL24, RPS17, RPS6, RPS7, RSU1, RUVBL2, SAE1, SAR1A, SAR1B, SCG3, SEC23A, SELENBP1, SERPINB6, SH3GLB1, SH3GLB2, SKIC8, SLC12A5, SLC4A1, SLC7A5, SMS, SND1, SNRPE, SNX30, SNX5, SORBS1, SPTA1, SRR, SSR4, STX12, STX7, SUCLG2, SULT4A1, SYN2, SYNCRIP, SYNGR1, SYT11, TARS1, TBCD, THTPA, TIAM2, TLN2, TMOD1, TMOD2, TMPO, TNPO3, TOMM22, TPD52L2, TPT1, TSFM, TTR, TXNRD1, UBE2L3, UFM1, UTRN, VAT1L, VCL, XRCC5, ZMPSTE24
